Source: Rummagene, which extracts columns of genes from supplementary tables. Genes are given as human symbols even where the study used another organism, and not in the table's order.

Genes (5): TLR7, GAPDH, TLR3, TLR8, TLR9
Column: ABR-14-78.nxml-Table_2-Gene

Genes (5): TLR8, TLR7, TLR3, OCA2, TLR9
Column: ABR-14-78.nxml-Table_3-Gene

Paper: PMC12435631
